Source: Rummagene, which extracts columns of genes from supplementary tables. Genes are given as human symbols even where the study used another organism, and not in the table's order.

Genes (22): IL1B, SMAD3, INSIG1, OGA, MRTFA, MRTFB, INHBA, TNF, TP63, SMAD4, BMP7, CHUK, MYCN, RELA, NOTCH1, SMAD2, TP53, GFI1, ALDH2, CEBPA, TGFB3, PPARG
Column: bcr3673.nxml--Upstream_regulator
Caption: inactive, whereas TGFβ1 was predicted to be active in hAMSCs grown in co-cultures (Table **2**)  IPA upstream factor analysis of genes specifically expressed in hAMSCs grown in co-culture with PHBECsTGFβ1SMAD2SMAD3NOTCH1Tgf βMKL1MKL2MGEA5INSIG1GFI1TNFIL1BTP53NFkβ (complex)CEBPATP63RELAPDGF BBMYCNALDH2CHUKPPARGTGFB3INHBATGFβR2SMAD4BMP7

Paper: PMC4095576
